Paper: PMC13104449
Source: Rummagene, which extracts columns of genes from supplementary tables. Genes are given as human symbols even where the study used another organism, and not in the table's order.

Column: 40246_2026_919_MOESM1_ESM.xlsx-Table_S5-Unnamed_1
Genes (781): BTD, KNTC1, LIMS1, PEX39, SLC25A3, HOXA3, TMEM250, ESRRB, SLC39A14, ADTRP, BAP1, USP17L2, PFKFB3, ZBTB48, BICDL2, P4HA1, JOSD2, ANKRD55, COA6, FYCO1, STK40, PLPP5, TUBA3D, SAC3D1, DDX24, MMP27, PARP8, FRG1, PPP1R1B, DEPTOR, MB, PTPMT1, PRIMA1, SMIM17, CST6, EIF1AD, CXADR, ARMH3, OSBPL8, F2RL1, NRXN1, ATM, CACNA2D3, SLC25A24, FAM234A, GZMA, LRP11, DSC1, BBOX1, KRT80, RGS19, BPIFC, TXNDC12, SACK1C, FOXD4L1, ADO, ACP2, CNTN2, TMEM14A, TM6SF2, PAFAH1B2, SSBP2, CLTA, CNOT1, LDLRAP1, NCK2, ZNF273, TRIO, RFT1, HHATL, KANK1, ICA1, ST6GALNAC1, SOAT1, SHBG, CCDC148, GPX2, ATP23, CNOT4, SAR1A, USP54, RPS25, IRX3, KRT4, PCSK1, FIGNL1, RHNO1, SHISAL2A, MGMT, HACL2, TSPAN12, TRAP1, TCEA2, CSNK1G3, ZNG1A, CDKN1A, FBXW10B, ADAM23, GABRG3, ARMS2, TLCD1, TMEM221, SLC25A2, ZNF658, SYT11, ZNF112, DNAJC9, ERCC4, SLC35B2, SS18, BATF2, DDRGK1, FAM8A1, UFC1, ZNF205, SERPINE3, APCDD1, ATP5MG, ADAM15, ACAD10, SNRPB2, TGFBR3, TRIM21, SDR16C5, PRX, SKI, ZNF408, DNAJC10, TSTD1, RNPC3, ABCD4, CDKAL1, AADAC, RNF8, GOLPH3L, ANKRD50, ARHGAP33, FANCA, PHC3, MVB12B, ASIP, PHYKPL, RNASEH2B, FAM111A, C10orf67, ENTPD5, UGT3A2, LAMA1, NUDT9, TTI2, BOD1L1, ZNF229, ERGIC1, CD63, PLA2G2F, CMKLR1, PCYT2, ASTL, ALKBH8, NIT1, AIFM2, LRRC23, KRABD1, CHCHD3, ACLY, ZNF599, DHRS7, ADGRG3, DHX8, VSTM2L, LIMCH1, KIRREL3, CATSPERE, OTOP1, CPNE7, NCSTN, RBM42, PTCD3, RABGGTA, PRAM1, LRRC10B, TCF25, DRC4, FAM3B, CAMK1G, DCUN1D3, PCDH12, NTF3, HCAR2, KIAA0040, MYL7, CTLA4, C22orf39, ABHD13, STN1, AZIN2, GALNT9, SMC2, ALG12, ANXA7, INKA1, MIIP, ATP11A, CCDC32, DDX60, GRIK2, RALGPS2, ZNF398, SKP1, MEN1, DNTTIP2, XAF1, MTERF2, RAB2A, SPATA33, PYCR2, CLDN4, LYAR, ASS1, ITFG2, CTRB2, ZBTB7B, LAPTM4B, PAK6, HPS6, PGM2, GPR180, CCDC74A, ASGR1, CNIH1, TAS2R43, PLGRKT, TMX4, DNAJC17, CCDC82, SUPT20H, PCDHB7, P4HA2, CNOT9, WNK2, KIF11, PAM, LMAN2L, ACTL10, FABP1, ZNF212, U2AF1L4, CHAMP1, CEBPG, DMRTA1, EIF2D, TMEM125, FLACC1, R3HDM4, LEKR1, TRPV1, TRIM66, CYP27A1, PCSK6, NXNL1, IL4I1, PXDN, GPR87, ANGPT2, CYP11B1, GEMIN4, H4C8, BTBD9, IFT80, OPRL1, CEBPB, SIGLEC14, IL15, NIM1K, YTHDC2, NLRP9, BCL2L11, XRCC1, EXOSC8, GRIA1, PHACTR1, ZNF749, TRAIP, HDAC11, COQ10B, NDRG3, MAP2K5, NSD3, SLC30A7, CISD3, TTC14, CDK2, ARL10, CTNNB1, C8orf34, DOCK8, NAXD, PTDSS1, CDK10, MTIF3, MYLIP, SULT1C2, DOCK9, SEC24D, HACE1, LPP, MAMSTR, GJC1, PTK7, PCOLCE2, SRRD, MT1X, TTLL13, TPP2, KIF26A, NRN1L, PIGS, IL1B, MAP1LC3A, RAET1G, ZNF492, TIMP4, KCTD18, ACAP1, L3MBTL2, DCST2, EFNA3, SLU7, TLR9, KAT2A, CCNT1, CAV2, ARMC12, BTN3A2, NECTIN1, VWA8, OR52N4, DNMT1, MRPS30, GCLM, TBL2, SPMIP8, MYSM1, EVPLL, PRSS8, TTC7A, TOP2B, CFD, TALDO1, PLEKHH1, DYNLT1, XCR1, FAM149B1, EFTUD2, ZBED8L, LTF, PLPP6, DPEP1, DNPH1, SPSB2, TMPRSS9, RHPN1, BCAS4, SP140L, MALRD1, NHLRC1, DBF4B, PAQR8, FKBP5, CTXND1, HORMAD1, UBAP2L, RPL36AL, FBXW7, PCDHB6, MLLT10, DNAAF5, APOA1, TRPC4AP, TBL3, NANOS1, HMGB2, SPATA2, MTF1, GPATCH4, UPF2, RHPN2, ZHX3, ZBTB35, CERS3, THRAP3, PLIN4, VN1R1, SFRP1, NTAQ1, SETDB1, NUDT13, ENO2, SPATC1L, ZNF500, KLHDC1, GFER, UQCC1, SLC18B1, PRSS16, UTP4, PGBD1, C14orf119, HEMK1, RPL22, TSPAN18, TNFRSF10B, NR1H3, CRYBB2, TAB2, THEM5, GCN1, HACD4, PNMT, DCAF4L1, URM1, IRF2, TAF13, ABTB2, SLC15A3, GNAS, STOML1, SLC39A13, HOXD9, DDB2, CARS2, MZT2A, FAAP24, HMGN4, CHGA, POLR1A, WASHC2A, SLC22A4, CCND1, TMEM225B, CCDC152, UBP1, TNNC1, ZNF562, ANGEL2, RNF123, CLDN16, DYNLRB1, ZFP69, PPIH, DBNDD1, ST3GAL6, GSK3B, MDFIC, CHD1, PYGM, FURIN, SLC17A5, PDE7A, HUS1B, DNASE1L2, ARFGAP3, LPIN1, PHLDA2, CEP63, PLCD4, ZNF219, CASP8, STK32B, FUBP1, RNF169, PHF7, ITCH, KRT13, TRAPPC4, TAS2R10, CHD7, TENM4, SNX25, PHF20, OSTN, NPFFR2, TRPV4, ZFHX4, RGL3, DEF8, TRIM16, P2RY13, RPS6KC1, SCNN1G, TARS1, HS3ST2, ZDHHC24, UPK1A, TRAPPC6B, XYLB, TGDS, E2F1, GTF2H5, PRPH2, CFAP70, IFNAR2, HYOU1, TMEM273, ZP1, MUCL1, TNFSF14, DPM2, CLPTM1L, TRPT1, MAPKAPK3, ADRM1, EIF3L, VASH2, EP300, FOXM1, C2CD4D, CSMD2, PIP5KL1, TOR2A, MICB, SOX17, MT1G, ICMT, GSTT2B, TULP3, ALDOC, ANGPTL6, ECD, THNSL2, GPATCH1, SLC14A1, GTPBP10, TIMM13, ZNF213, IRF5, ZC3H18, DERL1, ASAP1, NPM1, CHURC1, YBX2, VWCE, PSMC3IP, PKN2, CREM, PWP2, RTN1, DELE1, NCKAP5, TDRD10, DPH7, CYP2U1, DNAJC8, GIPC3, CHRNB1, MEOX1, FPR3, ELF5, SDE2, STPG1, TTC21A, DCST1, NUDT14, KCNJ11, HAPLN4, MATN2, TMEM167B, LLGL1, LKAAEAR1, DOLK, COL4A4, CDKN2A, POGK, HIGD1A, TPD52L2, METTL27, ZNF789, HOXD8, DCBLD2, CHTF8, SEC16B, VPS13D, RANBP6, JHY, ARHGDIG, LTA4H, LTAP1, ARHGAP12, GOLPH3, PI16, RSRC1, UBXN10, CRYL1, CDH6, CISH, GFPT1, TTLL1, ALDH6A1, H1-5, CSTB, JUP, VOPP1, RPP14, DNMT3A, DNM2, CERCAM, CCDC13, IL17REL, EXTL2, CES1, MIGA2, INPP5K, RUFY4, MRPL40, GATD1, USP37, MAP2K7, NKX2-8, FOXO6, CCDC102A, RGS9, F5, SF3B1, NUP188, TFAM, SUGP2, THAP8, DDT, ALOX12B, SGO2, FAT4, FBXO21, RSL24D1, TMEM128, AP2B1, CRB2, BRD7, SPATA2L, ING1, SOS2, RGS7, KRT6A, HAL, IQSEC3, DLK1, SUSD5, KIAA0930, CTSK, CRIP2, ARHGAP25, ARVCF, BNIP3, CARD19, ABI1, BET1, AMMECR1L, SCN11A, LYZ, MT1H, LRRC3, ZFYVE19, LGMN, OR2H2, PELO, MAK16, TTC7B, PDHB, ZNF445, CCNL1, AMY2B, DDHD2, MILR1, DENND4A, MFGE8, GPS2, TGS1, ADAM11, MMACHC, GCK, EIF2S2, MRPL2, SH3GLB2, SMARCE1, BICD2, IPCEF1, ARHGAP1, RFTN2, PCM1, ZNF792, SFMBT1, MBOAT1, MALL, NECTIN3, TMED2, ANTXR1, NCOA6, FOLR2, ODF2, FBXO42, BBS10, BCL2L10, REPS1, PANK2, MRNIP, WDR48, ZNF780B, CDC50B, IGF2R, SKOR1, HTATIP2, ACBD3, KLC4, AURKC, DNHD1, HVCN1, HOMER3, SMAD5, RP9, C12orf60, ARHGAP23, PPFIA3, PARP1, LIN37, HIKESHI, STX6, CHD9, LRFN1, DAAM1, ABHD11, ANAPC13, CUL9, TEX35, MTAP, THAP4, ANTXRL, CASZ1, INTS1, SKP2, KRTAP9-4, DIPK2A, WFIKKN1, SNX15, SLC22A15, TDRKH, GPRIN1, HOXD3, NOM1, CDK3, SMIM47, HTRA3, NEMP2, SMTN, CHAD, FBXL20, ATP13A1, SETD4, SH3GL2, ITGB7, GON4L, SACK1A, PTTG1, HNRNPUL1, PI15, RIT1, ACKR3, TADA1, CALM1, MX1, DOK3, ZNF77, DENND1B, PCK1, C1orf115, ZBED8, ACBD5, ZNF485, TIMM10, UNC119, ZNF676, CYRIA

Column: 40246_2026_919_MOESM1_ESM.xlsx-Table_S6-Unnamed_1
Genes (754): DDHD2, JHY, ELF5, KBTBD12, USP54, FOLR2, MAP2K7, LLGL1, SH3GL2, LPIN1, GLG1, CYRIA, MEOX1, SLC39A13, SACK1C, STRBP, P4HA1, PHF7, NECTIN3, SLC25A24, TMC7, VPS9D1, RUFY4, PTGFRN, MRPS30, TTC14, NACC2, NTAQ1, LIMCH1, FAAP24, SMAD7, CHD1, NTF3, GALNT7, NDUFS3, RP9, ANGEL2, PANK2, DNMT3A, ANTXRL, HTRA3, ACVR1, CDK2, CAPZA1, POT1, EVL, ICMT, MAP2K5, DCST2, HAPLN4, MRPL40, TTLL13, MAB21L4, TADA1, LYAR, MRPL19, CLTA, ENTPD5, PCOLCE2, KCNJ15, EIF3L, CHURC1, NECAB3, CRELD2, ZNFX1, DCTPP1, DYNLT1, RAB27A, DOLK, H4C8, PUF60, ZFHX4, PXDN, GSC2, SPARCL1, DNAJC9, HMGB2, GKN1, RALB, LY6H, FPR3, CLDN16, SERPINB5, CD33, FSTL3, CST6, PDIA5, RHBDL2, LMAN2L, CHTF8, SENP3, NIM1K, IFI44, LSM3, COL9A3, RPUSD3, CCDC144A, FYCO1, MAPKAPK3, TRIM29, IRF5, NSUN6, OR2H2, CDKAL1, DPH7, NUDT9, TRPV1, BRD10, ZNF676, LAMC3, TTC21A, UPK1A, SYNGR3, WFIKKN1, LPP, RPS25, ZNF408, IGF2R, NAALADL1, POGK, SKP2, FBXL16, INTS1, C8orf34, AADAC, ACKR3, SPATA2, STK39, TSPAN15, SS18, CDK3, CABLES2, ANO2, LEKR1, MRPL2, SAC3D1, NXNL1, AIFM2, NOL10, NFKB1, KRT80, SGO2, SUSD5, CFAP70, HEMK1, GOLPH3, FOXM1, PCSK1, SF3B1, GOLPH3L, FBXW7, SOS2, DDT, ANKRD50, ARHGAP33, TAF13, BOD1L1, LAMA1, QKI, GFER, EGR2, CD48, ALDH18A1, CPNE7, KCTD18, CES1, EIF3G, CTSK, ARVCF, MRFAP1L1, PPM1L, TFAM, BCL2L11, MGMT, GATAD2A, FLACC1, MTAP, ZNF212, NELL1, POLR1A, KPRP, C1orf115, LCE1C, ERGIC1, BMPR1B, SMAD5, ETV6, DCUN1D2, CTNNB1, DNAAF5, CISD3, CLPTM1L, ZNF213, FFAR2, SHISA2, MTHFS, CHRNB1, C8orf74, NUDT13, APH1B, LRRC3, TUFT1, EFCC1, MIF, NDRG3, CLIP3, ZNF500, ZNG1A, WASHC2A, HORMAD1, IFT80, ACLY, PELO, FANCA, ZNF599, TMPRSS9, PLCD4, ZFP69, DMAC2L, ZC3H10, KIAA1549L, TJP1, NAXD, PIGU, PAFAH1B2, FASTKD3, SPATA33, KNTC1, EDEM2, GASK1A, TENM4, PDXP, RBM20, DAAM1, PML, SUGT1, F2RL1, LRRC23, CD4, CARS2, PARP1, IGFL2, ARL8B, NUP188, CLIC4, GRIP2, PLPP5, CXADR, BLTP1, LRRCC1, TIMMDC1, SPHK2, DENND1B, HNRNPUL1, PIGS, NSMF, ENSA, TAB2, EXOSC8, DNTTIP2, STRADB, RORC, CABLES1, URM1, SKA3, LTF, TRIM21, NLRC4, MT2A, TRIM62, DBF4B, BAG4, ZNF219, FCER1G, RNPC3, DOCK5, MAN1A1, HSPA6, AAK1, EFTUD2, CNIH1, TM6SF2, GAPDH, ZBED8, NEK8, PYCR2, HHATL, UQCC5, PLPP4, SCN3A, DNAH6, TJP3, ZNF529, TDRD10, DNAJC10, ASB13, PTK7, GCN1, RHOB, SHPK, ZFYVE19, USP18, CPT1C, STOML1, PWP2, MTNAP1, LTA, ZBTB7B, RHNO1, USP37, TRPV4, TBL3, C2orf66, SLC17A5, GJA3, SIGLEC14, UBAP2L, ATP13A5, PTCD3, ATXN1L, ATP23, FUBP1, R3HDM4, ZNF746, OGN, FBXO42, MT1X, TRIM16, LIPA, ARHGAP12, LSM1, TMEM125, ARHGAP23, ZNF789, TSPAN18, C1RL, ZNF326, ITGA11, CCDC102A, PTN, ENO1, FRA10AC1, NR1H3, MKRN1, MATN2, TEX9, ANK2, JAML, C11orf65, CYP27A1, ITFG2, ARMS2, ACAP1, PTGS2, SDC2, DMRTA1, INKA1, ZBTB42, C15orf40, H1-0, ZFR, SYNE1, GOLGA8B, ARMH3, GGT7, SLC35E2B, RNF213, EIF1AD, F5, SNAPC1, SPATA2L, ASIP, RNF32, TEX2, ACP2, FGF17, TRAIP, CRIP2, LMLN, KLC4, FRG1, UNC119, MYSM1, GPR180, TTI1, TGS1, RNASEH2B, ATP11A, MLLT10, TRPV3, SNRNP48, NT5DC2, TSPAN12, PCSK6, TTLL1, KRT12, RNASE6, TOR2A, PCDH1, DGAT2, CEBPG, DELE1, ANKRD36, CRYL1, DNHD1, PLA2G2F, ATP5MG, DEPTOR, CDKN2A, ALDOC, PASK, HCN1, GNE, MT1F, PCDHB15, TIMM13, NDUFAF2, ANKRD55, GFPT1, INPP5K, DSCAML1, SCN11A, SYVN1, HACD4, UBASH3B, ARNT2, TBCCD1, PFKFB3, SSX2IP, TMEM167B, PDHB, SLC22A15, BCL9L, CTRB2, RGL3, ICA1, RTN1, STK40, CARMIL3, TMEM221, ZBTB35, PRX, TAS2R14, CD63, KLHDC1, SLC7A7, CXCL14, CAPN7, GPR37, TARS1, POM121, NIT1, P2RY13, PHC3, SEC16B, VPS13D, OPRL1, CA8, TTC7B, NRIP2, GPATCH8, CBFA2T2, ARFGAP2, PDXK, PDE4B, STAT1, IGSF10, ASS1, DDX60, SLC6A12, GON7, PCED1B, ARHGAP15, PRSS16, FIGNL1, DHX8, DNM2, ZNF205, PBX3, UBE2E3, ZFP69B, XAF1, SACK1A, PCDHB7, TPD52L2, MBOAT1, SLU7, RNF123, IPCEF1, CROCC, LAPTM5, CEBPB, IDNK, VWCE, VASH2, SLC13A5, RBM47, TRPC6, MAN2B2, SLC16A14, MYL7, ICA1L, MYH3, IQSEC3, FAM107B, CANX, SPHKAP, TMED2, ZNF273, SMCR8, FAM149B1, SLC22A4, RNF183, ADORA2B, CFD, DERL1, TULP3, SULT1C2, GRIK2, MED1, GSK3B, TACSTD2, DBNDD1, CAMK1G, ANXA7, HBS1L, ADTRP, RFFL, ANGPT2, ARFGAP3, ZBED8L, TMEM68, DPM2, MAJIN, FAHD2B, TTC39A, MZT2A, U2AF1L4, ADAM11, DNASE1L2, FGGY, C1orf122, MTF1, PRIMA1, ACAD10, DOK3, CKMT2, DNAJC1, AMY2B, ADGRG3, HERC3, MYNN, IGFLR1, ZC3H7B, LTAP1, CDKN2B, GRB10, PAM, H2AC6, RSRC2, MCM10, ATM, TRDMT1, GIPC3, GPRIN1, AVL9, NSD3, FIGNL2, ZNF562, MYH7B, GATD1, IRX3, PHLDA2, KRT23, DUS1L, THAP8, SKP1, TVP23B, BTBD18, TXNDC12, SCAND1, BNIP3, NPW, ZNF783, VSTM4, TRIM66, CNOT9, SLC35B2, GPATCH1, SERPINE3, VSIG10, MVB12B, UFC1, NHEJ1, ATP6V0A1, PAPOLA, RPL36AL, SHISAL1, AZIN2, MAK, CACUL1, STX6, NDEL1, TIMM10, CBLL1, SNRNP70, YTHDC2, CSTB, ZBTB48, MEST, ING1, ARHGAP1, ASAP1, ADAM23, VIL1, DNPH1, ZNF736, TNFRSF10B, CDK10, ADAM15, SLC5A4, RASGRP2, ZNF77, ACIN1, EBF2, EN2, CNTN2, STN1, PHTF1, ERI3, SPMIP8, SLC22A5, TRAPPC6B, HPSE2, CENATAC, BTN3A2, ALKBH8, SUMO4, CPSF6, FAM8A1, TNFSF14, RIT1, GSTT2B, UQCC1, WDR48, NDUFA13, RGS19, GRIN2A, MTIF3, GPX7, SDE2, ST6GALNAC1, RPLP0, DPEP1, E2F1, CAP2, TOP2B, ANAPC13, VAMP2, ALG10B, HAL, CEP63, NUCLEOLIN, SLC25A3, EMB, RHPN1, RBM42, GOT1, GTF3A, MYLIP, FUT2, RALGPS2, ZNF564, PHF20, POFUT4, DACT2, DCBLD2, ALG12, HLA-A, DCST1, MIGA2, APOA1, PPAN, MFAP3, MMACHC, HYLS1, FOXO6, SYT11, EEIG1, NANOS1, IRF8, PRR15, CCDC32, FAM185A, SERPINA12, FAM111A, ACBD5, NCOA6, NAPSA, ZNF280B, CIBAR1, APOLD1, NHLRC4, AFG3L2, PYGM, LGALS9, TRAP1, WBP11, SEC24D, LRR1, UTP4, PCYT2, CRYBB2, THRAP3, DDB2, PMEL, KRABD1, AMMECR1L, NPTX2, MMADHC, SYNPO2, RHPN2, C14orf119, ATP13A1, ME2, ZP1, SCARA3, ANKS1A, DRC11, ARID3A, ARL10, DRC4, SNX15, MMP27, TMCC3, HOMER3, CRK, IFNAR2, SPSB2, NHLRC1, PAMR1, RAB2A, MALRD1, ACBD3, MT1G, CA6, CAVIN1, VWA8, CCDC82, MIER2, MALL, OLAH, CDK12, ZNF492

Column: 40246_2026_919_MOESM1_ESM.xlsx-Table_S7-Unnamed_1
Genes (643): HYOU1, ACVR1, PLGRKT, TNNC1, WFIKKN1, MX2, FAM149B1, MTCL2, HSP90AB1, GFPT1, CCDC152, ZNF507, DDTL, SPMIP8, RBM42, CDK10, RRP1, ANAPC15, IGF2R, TAPT1, STRADB, CA8, DENND2B, DYNLT1, RPUSD3, KRT13, CHURC1, PAM, DNAAF5, TXNDC12, SEC24D, TGS1, UFL1, SERPINE3, SLC5A9, TULP3, PUS7, ANKRD50, CNDP2, SIGLEC5, TRPV3, CDCA5, VPS9D1, TRAP1, MTAP, VAMP5, PAK1IP1, TIMMDC1, NRG4, AMN1, ZNF598, FRG1, SYT11, MYLIP, ANTXR1, SRSF5, RPS25, GRM2, MGMT, LGI2, ZNF212, PKN2, CYP11B1, KCNG2, GSK3B, ANGEL2, TTC21A, GLIPR2, ATP13A1, GDPD5, NAXD, LYZ, MRPL2, ZMPSTE24, ERG28, USP54, SLC4A7, BTF3L4, TMEM225B, MTHFS, NIPSNAP3A, DDHD2, SPTAN1, LDLRAP1, GCNT4, HAL, CKMT2, NDUFAF2, CDH2, HHEX, MATN2, HOPX, BORCS5, KLHL40, LSP1, BOD1L1, PSMC3IP, FABP1, ZNF276, CCDC9B, COL16A1, EDEM2, POM121, VAMP8, GREM2, CD96, CATIP, HSPD1, NPC1, SRPK2, MYO1C, HMGXB4, PCYT2, RTN1, SLC7A1, EIF2S2, MTFR1, TMTC1, ARMC6, NAPSA, EIF3L, SYNGR3, CTSK, TSGA10IP, RPL22, CNOT8, CFAP70, GPX2, ENDOV, KCTD18, ZCCHC10, NDUFA13, CALML6, SAR1A, PIGU, SPATA2L, AKR7A3, SDE2, SSH3, NFKBIL1, JMJD6, SLA, USP37, RGL3, LRR1, FKBP9, GOLPH3L, RANBP6, ZNF662, MRNIP, LRRC3, SPATA2, YTHDC2, LKAAEAR1, VAMP2, MYOM2, IQSEC3, C1orf122, SNRNP40, MYL7, PLCD4, BRD7, UTP4, RNASE6, B3GAT1, TRIM66, UQCC1, TLR9, DNAJC9, RNASEH2B, NAXE, BCR, TMED2, SYNE1, CPED1, C11orf65, PTGFRN, GNGT2, ATP6V1C2, ENTPD5, MLF1, MAP7, COPS3, XYLT1, HMGB2, PEPD, EEF2KMT, RGS9, MGAT5, RSRC1, BTN3A2, DNMT3A, NAP1L5, PDE6H, TMEM106A, SCAND1, CDC42BPB, SMARCE1, DDT, CROCC, FAH, NUP205, SMIM35, SACK1A, SEZ6, HAUS4, DGAT2, DBNDD1, SELL, OPTN, MAT1A, DRC1, AQP10, MSRA, CHD1, BNIPL, MED16, MBOAT7, GFER, TMEM131, COA6, ARHGDIB, PACSIN2, TRAK1, MCM5, CEP63, TBL1XR1, COX7A2, ABCB4, CD33, HPS6, STK36, MAU2, ZNF408, ZSCAN12, ASRGL1, SMAD5, DNMT3B, ZC3H10, INTS10, RNF123, PCM1, SF3B1, CIMIP2B, ARHGAP1, SEC24C, STEAP3, ACIN1, SKOR1, SBSPON, CLDN4, TUT7, IGFLR1, TMEM43, PEX12, UBE2E2, CAPN7, ICA1, UFC1, BAG4, VIL1, BBOF1, RNF138, GOT1, GATAD2A, DEF8, ATP6V0E2, DELE1, CKS1B, HECW2, DYNLRB1, KIAA0040, CST6, APOA1, F2, SIGLEC14, TIPRL, GPA33, VEGFB, TNFRSF6B, H2BC26, SUPT20H, LRRC23, CCDC102A, IRS1, NCBP3, TRAPPC6B, CHMP1A, GIMAP6, MYH7B, DHCR24, H2AC25, FSD1L, PADI4, ARAP2, LIN37, P4HA1, PPAN, CDC50B, CCDC32, TLE2, CNOT11, HOXA3, EIF3K, CTRB2, FAM111A, NECTIN3, MAFF, DOCK9, UBTD1, EDAR, CRTC3, ING1, HORMAD1, MAP1S, SLC22A4, DGKA, IRF5, VPS26B, LLGL1, DPM2, ANXA7, PLPP5, PSMG2, BLVRB, RNASEH2A, CSRP2, CHCHD3, VPS36, TMEM87B, FAM222A, TPM3, SEH1L, SKP2, LRRC25, FAM8A1, VN1R1, BCS1L, ACP2, NME8, TPM1, ADISSP, CDK17, MAP1LC3A, NECAB3, MT2A, C1RL, C16orf95, TERT, ADGRB1, INKA1, LMAN2L, TRAF3IP3, TEX264, PTDSS1, C9orf85, BBS10, XAF1, COX6A1, MB, SNORC, NHLRC1, SMC4, NOC3L, ARHGEF2, CUL3, SS18, CIB1, ECD, SDCBP2, UBAP2L, EEIG1, RHPN1, NIT1, ZNF304, KLF12, DRC4, ACER1, APOLD1, NUDT9, CEBPE, HERC3, MAGOHB, NSD3, AOC3, CEP43, ZKSCAN4, SUGT1, ATP1B3, NRN1L, CELF2, L3MBTL2, ATP23, SPHK2, DCBLD2, RPS6KA2, EXTL2, TMEM68, SUPT6H, TTC39C, GRAMD1C, FIGNL2, ANKRD11, TP53INP2, FOLR2, PELO, NPM1, SGO2, KMT2E, FPR3, TMEM163, SMC2, ZNF77, LAPTM4B, LRFN2, SCN3A, ZBED8L, MT1E, F5, ARFGAP3, TAF13, CTNNB1, TBL2, HACL2, RFTN2, ARMC12, B4GALT4, ST3GAL6, MPO, C19orf53, ATP8B4, BANF1, NRIP2, OPRL1, HOXA5, MOCS1, TSPAN18, LDHAL6A, FLII, GOLGA8B, PIDD1, CCSAP, PIP5KL1, RIPK2, GIPC3, VPS13A, EIF1AD, C12orf60, KNTC1, AKIRIN1, ZNF780B, DCST1, FBXO21, KRT4, JHY, CSF1R, PLCL1, MIEF2, ICMT, IMPDH1, PPP1R17, DERL1, NGLY1, DNAJC17, TIMM13, DBF4B, MPRIP, CCNDBP1, SPSB2, KCNJ11, TPP2, TBCCD1, PPP2CB, NUMA1, SPG7, SQSTM1, ELOVL7, RAB2A, DCST2, ZFYVE19, ADGRE2, FUBP1, SUGP2, LPIN1, NUDT13, SARDH, ZNF599, MT1X, B3GNT7, ALG5, AKAP1, TTLL11, SRPRA, GALC, CDKN2A, ANAPC13, SLC22A5, CYP2U1, CPT1C, ITGA2B, UCHL3, ZSWIM5, MTIF3, BCL2L2, MED1, BORCS8, ZNF805, PID1, EAF1, ASB13, PDE2A, ZNF620, SNX15, GOLPH3, SF3A3, SYNPO2, DNM2, CD2BP2, WDR48, COQ6, DLGAP3, BIRC6, STX6, UBE2S, CRIP1, WRN, SPATA33, SUV39H2, ZNF789, DNPH1, PYHIN1, CCDC82, OR51B6, POLR1A, STK39, FLACC1, GLYATL1, ARHGAP33, WNT6, SLC15A3, B4GALT2, ZNF749, CNOT4, KDM5B, ARHGAP32, PTGES3L, FAM234A, ZFYVE28, ACAP1, ACTR3B, NHEJ1, THRAP3, SLU7, CNOT9, PNMT, GGT7, INPP5B, ZNF484, PWP2, RCL1, SMC3, STK33, RNF207, BTN2A2, SPIRE2, HHATL, MMP27, ABCA10, NAPEPLD, NRF1, ZP1, GRAMD1B, FAHD2B, ACLY, THNSL2, RPF1, MAN2B2, SH3PXD2A, ALDH3A2, FXR2, MESP1, CD320, STARD3NL, SEC16A, UTP11, TJP1, ACBD5, SUSD5, NOL10, SLC28A3, RPS6KB1, GLYR1, U2AF1L4, CCND1, MRPS16, SHPK, ATG9B, PHF20, LCLAT1, CRELD2, SLC25A3, TIMM10, ERI3, GPX3, ATP11A, TLE4, VOPP1, GTPBP10, CYP27A1, CNIH1, RAPGEF1, TMEM125, INTS1, TRAIP, DMXL1, DNAJB14, DDRGK1, HOXA2, SLC25A24, CTNS, ZDHHC11, TTC14, FLCN, PTCD1, SCLT1, CSTB, DYTN, CIPC, SMAGP, MEGF8, EPHB1, C1GALT1, INHBB, TMEM170A, PPM1L, TMCO1, SLX4IP, HSPE1, CLIP3, ZNF619, NIM1K, CALML5, OR2H2
